Paper: PMC10559743 (part 1 of 2)
Gene lists read by software from the paper's tables and supplementary files (Rummagene). Names were converted to human gene symbols, whatever the organism studied; row order is not kept.

Column: mmc6.csv--name; mmc6.csv--shared_name
Caption: Multimedia component 6
Genes (103): CYP19A1 ABL1 STAT3 HSD17B1 ESR1 TP53 MDM4 ABCG2 TNNT2 PIK3CA PARP1 CFTR IGFBP3 GNRHR JAK2 CYP17A1 FGF2 HGF CYP2C9 BRD2 NTRK1 MTOR AR CYP11B1 RAF1 MDM2 ITGB3 SCN5A CYP1A2 MMP1 PPARG FGFR1 ALB ESR2 SLC47A1 IGFBP1 IGF1R MAP2K1 FGFR2 BCL2 VEGFA MAPK1 TERT MMP2 CHRNA4 MMP9 INSR VDR PTPN11 AGTR1 CASP3 SHBG PTGS2 HIF1A TNF AKT1 ACE ABCB1 AHR IL6 SERPINE1 ERBB2 REN NTRK2 NOS1 CASP8 TLR4 BRAF HSD3B1 UGT2B7 KDR CYP2C19 CHEK2 NOS3 HRAS EGFR NR1H4 NR1I2 NFKB1 PRKCD KISS1R MAP3K1 AKR1C3 SLC22A2 PDPK1 PDGFRB HSD17B2 PGR CYP1B1 MMP14 RET TGFBR2 CYP3A4 IL2 ABCC1 TNNI3 CYP1A1 FGFR3 F2 COMT FLT1 TGFBR1 SLC22A6

Column: mmc4.xlsx-POF-symbol
Caption: Multimedia component 4
Genes (459): SGO2 STAT3 IFNG TERB1 QRICH2 SYCP3 UGT1A9 SLCO1B3 HNF1B FGFR3 SLCO1B1 EDN1 REN PARN CFAP91 ATM PPA2 COL1A1 NOS1 BGLAP AK7 APOB CYP3A5 LEP ACTL9 OPCML SERPINE1 CFAP69 KITLG TNFSF11 PDGFRB EIF2B4 MOV10L1 CGA SYCE1 SRP72 PLCZ1 MTHFR BOK PRKN JUP AHR TDRD9 GGPS1 MCM9 APC CYP2C19 ALB ERCC4 IGFBP3 ZPBP MT-CYB CRP UGT2B15 PRDM9 LHCGR PMM2 TEX14 ZCCHC8 SOHLH1 DROSHA SPEF2 POLG MTOR FSIP2 IL1B TGFB1 SLC22A3 ESR2 SCN5A MRE11 SPIDR SLC47A1 KHDRBS1 UGT1A3 UGT1A1 EIF2B5 GALT PDPK1 TTN CYP1A1 BNC1 NBAS BMP15 TNNI3 SLC22A6 PDHA2 CYP1A2 SLC22A1 COL2A1 MUC16 NANOS1 SPP1 KLHL10 ERBB2 TGFBR2 CFAP43 CYP2C8 AR MMP2 CATIP HGF PTPN11 ABCG2 CDKN1A DKC1 RRAS2 BRCA2 ERCC1 UGT1A8 MSH5 DNAH8 MAP3K1 RYR1 NFE2L2 ERCC6L2 AKT1 MYC ACE ESRRG UGT1A6 FABP2 UGT2B7 FANCC SLC47A2 GGN DZIP1 AMH IL6 SMAD6 CFAP58 FBN1 CDH1 USP9Y PGR SCP2 WNT4 MMP9 TP53 TWIST1 NOBOX RTEL1 APOE TG CTNNB1 CFAP70 ABCC2 XPNPEP2 ANKRD31 ABCC11 NF1 HDX DNAJC21 CCDC62 FGFR2 VDR IL1A RNF212 FSHR ERCC6 NANOS3 GH1 MDM4 POMC MYSM1 MSH2 SOX3 SHBG FGF2 INS CSF3 MAP2K1 TERB2 ADIPOQ SERPINA1 CFAP65 AIRE CATSPERT FGFR1 PREPL FANCM HIF1A VEGFA AFP RAD51 SMARCA4 SLCO1A2 DPY19L2 MMP8 BRDT PTH1R SPINK2 NTRK1 GNRH1 ELN SOD1 HRAS ZMYND15 PTEN TGFB3 GDF9 AURKC ABCC1 INHA BRIP1 DNAH1 DSTYK HSD17B4 THBS1 TYMS NFKB1 IGF1R SOX9 NOS3 IL10 MSH4 DIAPH2 MSH3 ERCC3 LARS2 FOXO3 TP63 COL4A5 CFAP44 GJA1 TSC1 RET EGF TNNT2 CYP21A2 CHRNA4 NBN SERPINH1 CYP2C9 GCNA ZMPSTE24 DICER1 RIPK1 NR0B1 DSP SRY RPL10L SLCO1C1 BCL2 RINT1 CCL2 CFAP47 AGTR1 APOA1 ABL1 AGT MMP1 CYP3A7 COMT INSR ABCC10 MYH7 CXCL8 SLCO4A1 BARD1 DES FLT1 ZSWIM7 MKRN3 CFH FBXO43 ERCC2 F2 EPO ITGB3 MUC1 MCM8 SPATA16 CFAP251 AMHR2 SLC26A8 LARS1 CTNNA1 SLCO3A1 SARS2 POLG2 PEX6 CYP1B1 TIMP1 RAD51D PTH SLC22A10 STAR MRPS22 NTRK2 TTC29 IGF1 HFM1 TNF PIK3CA PALB2 DNHD1 NR1I2 RB1 CASP3 SLC51B NOD2 DNAH10 TTC21A TRMU CYP17A1 PPARG CEP19 SLC10A1 ESR1 CDKN2A SFTPB STK11 STAG3 PRL POLR3H RAD50 PTGS2 TWNK SLCO2B1 DNAH2 TERT FMR1 CHEK2 DNAH17 C11orf65 NOG KDR ABCC3 EIF4ENIF1 FAS PMS2 SF1 BMPR2 PNLDC1 IGFBP1 TEX11 ABCB1 SYCP2 WT1 LRP5 UGT2B4 CYP19A1 UGT1A7 BRCA1 PPP2R3C POR SMAD4 CATSPER1 SLC27A4 CLPP PSMC3IP GPER1 CYP3A4 TSGA10 RAD51C JAK2 NUP107 CEP112 BAX MLH1 INSL6 UGT1A10 THBD NCOA2 POU5F1 CASP8 EIF2B2 PGBD3 EGFR ADRA2C ALPL GATA4 M1AP SLC22A8 HLA-DQB1 HSF2BP SUN5 PMFBP1 FN1 TLR4 RPA1 ENG DMD FANCF MEIOB SERPINA7 BUB1B WRN DUT MDM2 BLM WDR19 KISS1R GNRHR LMNA PTCH1 SLC22A2 TEX15 TAF4B XRCC2 ARMC2 CFTR LHB BRD2 CEP290 DAZL NPPA NR5A1 SLC22A11 POF1B DPH1 BECN1 IGF2 UGT1A4 FIGLA POLR1C MT-ATP6 FASLG C14orf39 H2AC18 RAD54L IFT74 CYP11A1 FOXL2 CHAT ERAL1 NKX2-5 SHOC1 ABCA3 CDH2 MAPK1 FANCD2 PARP1 AARS2 IL18 DACH2 SCARB2 SOHLH2 MSH6 TOPAZ1 ABCC4 SPAG17 MUTYH BRAF FANCA IL2 ADAMTS19 MYH6 RAF1 SLC51A SEPTIN12 AFF2 HSD17B2 NPPB TGFBR1 KRAS RECQL4 CAV1

Column: mmc4.xlsx-POI-symbol
Caption: Multimedia component 4
Genes (348): PAX3 CGA DROSHA RYR1 SERPINE1 ABCC6 TGFB2 APOE PURA POTEE IL1B NR0B1 MMP1 CLPP CUL4A SLC27A4 STAG3 DCAF17 RAD51 GPR68 DACH2 TGFB1 NPHP4 PDGFRB PPP2R3C ABCA3 DMC1 BUB1B MMP14 CDKN2A FAM32A ATAD3A COL1A1 SOX8 MTHFR DGAT2 INSR NF1 KITLG MYH7 ACE XRCC2 CDKN1A MSH2 USP8 BRIP1 PTCH1 CYP11A1 SMAD4 PGR IGF1 ATM RASGRP1 ZMPSTE24 AMH SMARCA4 CYP11B1 INVS FANCM BMP4 SPP1 FSHR PIK3CA DSTYK SOX3 FMR1 EGFR OVCA2 CUL4B STAT3 ERCC1 SOHLH1 SFTPB POTED LARS2 CEP164 IFNG FN1 HNF1B SDCCAG8 WDR19 PGRMC1 BRAF MCM9 TIMP1 SYCE1 GALK1 RAD54L POLR3H MRE11 ESR2 AIRE MCM8 EPO ERCC4 SRY SGO2 NTRK1 CXCL8 PTGS2 CIDEB MTOR ATP1A2 COL1A2 BCL2 IL10 BRCA1 HSD17B4 CRH RAD51D AKT1 TNF FAS KHDRBS1 PPARG EXO1 GHR NBN DICER1 RLN2 PEX6 GLI3 TG ERCC6 GALT WDR35 EIF2B3 GNRH1 HSD17B1 TOPAZ1 MKRN3 CYP21A2 MSH6 MMP9 PALB2 SERPINH1 NOS3 PRLR COL2A1 CFTR ELN CDH23 FASLG SHBG CSF3 RBX1 CDKN1C CTNNB1 ACAT2 WNT4 IGFBP1 MDM2 ALPL TP63 SKIC3 CASP3 RAD51C LEP RRAS2 GGPS1 BOK MC2R POLE POTEH SLC35H1 INHA IL6 LHCGR SPIDR AKR1C3 DAB2 VEGFA EIF2B1 POLR1C INSL6 FXR1 EDN1 MYC AR BNC1 MMP8 NR1H4 ZSWIM7 NOBOX TARDBP REN SMAD6 RAD50 BMP15 NOTCH1 ALB FOXO4 KISS1R MUTYH ABCD1 TWNK JAK2 WT1 INS POF1B SMAD3 TP53 LHB RIN2 TGFBR1 APOB BRDT STAR ABCB1 MUC16 GATA6 EIF2B5 HSF2BP BRCA2 TTN IGFBP3 NOTCH2 AAAS ENOX2 DPH1 STK11 OPCML DES MSH3 COX4I2 NR2F2 GATA4 CTNNA1 HMGCR HSD3B2 POLG GNAS CHEK2 EIF2B2 MMP2 FGFR2 FHL1 IL2 CLCN6 NPHP1 PTH DDB1 BARD1 TWIST1 PSMC3IP NR1H3 POR MUC1 IFT54 HRAS MAPK1 MSH5 SOX9 MAP3K1 PTH2R SPINK1 FGFR1 IL1A AMHR2 MSH4 APOA1 FGFR3 LRP5 FRMD3 AFP GDF9 GNRHR ITGB3 CTLA4 FLT1 LMNA PRKN PTPN11 FANCA DIAPH2 NPHP3 PMM2 ERCC2 C14orf39 FOLR1 ESR1 AARS2 F2 BMPR1B TBX5 B4GALNT1 FGF2 HFM1 HSD3B1 BLM ERBB2 APC TGFB3 IGF2 TGFBR2 PREPL PMS2 PRKCD CASP10 BMPR2 VDR KRAS MLH1 IQCB1 BRD2 CYP3A4 KDR CYP19A1 CDH1 MRPS22 POTEB RET COL3A1 PGBD3 RHOXF1 MCM3AP ZEB2 PRL DCAF1 EIF2B4 TIMP2 HIF1A CYP17A1 MGARP FOXL2 NKX2-5 WRN FBN1 POTEG TERT NR5A1 PTEN POTEA CYP8B1 NUP107 THBS1 POMC CRP KRT7 MYOD1 EGF CEP290 RALGAPA1 PHF13 ADIPOQ C11orf65 ERAL1 FIGLA

Column: mmc4.xlsx-POF_POI-symbol
Caption: Multimedia component 4
Genes (561): ACE TSGA10 DNHD1 DDB1 TGFBR2 BGLAP TWIST1 MSH3 CFTR CYP3A5 CAV1 FANCC CUL4B COL1A1 SERPINH1 EPO CYP17A1 UGT1A9 ADIPOQ BMP15 TEX14 EIF2B1 NPHP1 FLT1 SGO2 DSTYK CDH23 PARN MDM2 NTRK2 LRP5 GPR68 ERCC3 AMHR2 TBX5 DAZL ZMPSTE24 RIPK1 POR SLCO4A1 TNFSF11 DNAH2 RBX1 TWNK IQCB1 DNAH8 PARP1 ABCC3 MEIOB CASP8 POLR3H AR PREPL GJA1 SKIC3 CDKN1A DCAF17 BARD1 SLC22A2 FN1 BMPR1B KLHL10 TGFB2 NOBOX TNF EIF2B3 GNRHR MT-ATP6 ABCC4 F2 VEGFA IFNG POMC INSR RPA1 SLCO1B3 NPHP4 MMP14 NUP107 HRAS AHR POF1B SPATA16 ADRA2C DNAH17 MAP2K1 OPCML UGT2B4 ADAMTS19 UGT2B7 ATM TLR4 IL10 NFKB1 PMFBP1 CFAP70 HNF1B CRP CFAP43 FANCM STAR WNT4 EXO1 DMD COMT PTH1R NOTCH2 NOS3 BRAF BCL2 NPPA OVCA2 INS HSF2BP CYP2C19 FSHR IGFBP1 ERCC6 MUC1 REN LHB TP53 ABCC2 CHAT KRAS HMGCR SOD1 EGF SMAD4 DIAPH2 CYP2C9 AFF2 SLC35H1 BRDT PDHA2 GNAS RASGRP1 CYP3A4 SCP2 RAD50 ERCC1 NOS1 RTEL1 DZIP1 PMM2 FOXO3 MMP8 BECN1 MAPK1 ZMYND15 CFAP91 ABCC1 CHRNA4 SMAD3 IL1B NFE2L2 SUN5 CYP1A2 NR1I2 UGT1A8 RYR1 TTC21A HSD17B4 PRDM9 AMH HSD3B2 STAG3 CEP19 ESR2 ESRRG MMP2 KDR ESR1 CFAP69 RECQL4 SLC47A1 SOX8 CATIP MRE11 INHA CFAP65 FAM32A CLPP SHOC1 MUC16 MYOD1 ALPL COL2A1 RNF212 NBAS FASLG ENG FANCA POTEG CFAP58 INSL6 PIK3CA FABP2 MYH7 MTOR AAAS POU5F1 TDRD9 COX4I2 AARS2 APOA1 SLC22A8 ZCCHC8 FIGLA POLR1C DACH2 RLN2 IGF1 PTEN BMPR2 JUP PAX3 TGFB1 CTLA4 FBXO43 SLC26A8 POTEH MC2R WRN MTHFR NR1H3 SERPINA1 SARS2 EIF2B2 MOV10L1 HDX KISS1R NKX2-5 PEX6 BNC1 ZPBP ABCD1 ANKRD31 SERPINA7 NPPB AURKC TRMU ABCC6 AKT1 SMAD6 C11orf65 DPY19L2 C14orf39 JAK2 IL18 CUL4A DAB2 MT-CYB SLCO3A1 TYMS SOHLH2 SLC22A6 MUTYH CASP3 BRCA1 SLC22A11 APC LMNA PDGFRB FGFR2 NR5A1 POLG NCOA2 SPIDR IGFBP3 DNAJC21 IGF1R CLCN6 UGT1A1 FBN1 NOTCH1 UGT2B15 DROSHA DKC1 POTED WDR19 HLA-DQB1 ENOX2 UGT1A6 CYP21A2 AK7 MSH5 PGBD3 TEX11 BMP4 SLC10A1 MSH4 FOXO4 SLC27A4 APOE GH1 IL2 WT1 CTNNA1 GATA6 RAD51C NANOS3 SMARCA4 NPHP3 SERPINE1 SCARB2 HFM1 CIDEB TTN BRD2 HGF SF1 CSF3 ATP1A2 CDKN2A FANCF GGPS1 RRAS2 ABCA3 PRL TSC1 SLCO1C1 SFTPB KHDRBS1 LARS2 PALB2 FHL1 TNNI3 GLI3 MYC GPER1 FAS RAD51 AFP INVS EIF2B5 CFH RB1 CHEK2 DICER1 ALB TP63 CFAP44 NTRK1 GALT TIMP1 CXCL8 NBN FRMD3 MYH6 SRP72 STAT3 M1AP RINT1 FGF2 DNAH1 SRY PRLR ABL1 CRH SLC51B XRCC2 PTCH1 MMP1 EDN1 NR2F2 PTH IL1A MYSM1 CFAP251 CCDC62 RALGAPA1 SPEF2 ERBB2 TERB1 CASP10 RAD54L HSD17B1 PSMC3IP NR1H4 STK11 HIF1A AGT TERT TGFBR1 CYP1A1 TAF4B GNRH1 PPA2 CYP1B1 RAD51D SLC47A2 SDCCAG8 COL4A5 GDF9 MMP9 SLCO1B1 AIRE IL6 PGRMC1 DUT BLM DMC1 FANCD2 MAP3K1 SPINK1 FGFR1 ABCG2 CDH2 MRPS22 POTEB SYCE1 EIF2B4 POLE PNLDC1 SLCO2B1 IFT54 AKR1C3 SLC22A3 BOK PTH2R TERB2 SOX9 DGAT2 DNAH10 TIMP2 SLC51A ACAT2 CFAP47 BAX MGARP ERAL1 SYCP3 GALK1 DES SLCO1A2 TNNT2 GATA4 SLC22A1 NANOS1 QRICH2 CCL2 BRCA2 CEP164 EGFR B4GALNT1 H2AC18 PPP2R3C DPH1 SPP1 PPARG SPINK2 ZEB2 ELN BUB1B NOG KRT7 ATAD3A LARS1 FXR1 MLH1 ACTL9 UGT1A4 SCN5A ABCC10 CYP19A1 BRIP1 POLG2 FGFR3 RAF1 COL1A2 TGFB3 ITGB3 RPL10L SEPTIN12 FSIP2 MCM8 SPAG17 ABCC11 XPNPEP2 USP9Y IFT74 THBS1 CATSPER1 DSP DCAF1 MSH6 TG GCNA UGT1A10 CYP11A1 CYP8B1 UGT1A3 LHCGR NR0B1 CATSPERT FMR1 APOB EIF4ENIF1 CDH1 PGR IGF2 CYP2C8 POTEE SYCP2 POTEA THBD ZSWIM7 CYP3A7 ARMC2 PHF13 RET MCM3AP CEP112 CEP290 CTNNB1 USP8 FOLR1 ERCC4 CDKN1C GGN CGA COL3A1 FOXL2 PTGS2 SOX3 LEP SLC22A10 NF1 PLCZ1 UGT1A7 HSD3B1 SOHLH1 ERCC6L2 PRKCD NOD2 ERCC2 ABCB1 VDR PURA RHOXF1 MCM9 WDR35 TARDBP TOPAZ1 HSD17B2 PMS2 PDPK1 PRKN AGTR1 TTC29 MSH2 KITLG TEX15 SHBG GHR MKRN3 CYP11B1 RIN2 MDM4 PTPN11

Column: mmc5.xlsx-venn_result28957-elements
Caption: Multimedia component 5
Genes (1528): MMP26 KIF11 MUTYH ABL1 XRCC2 CDK4 PDE11A STK16 FTO CFAP65 BOK MPO TAAR1 SAE1 POTED ANKRD31 ALOX15 CDK6 S1PR4 DNAH1 PARP1 PIM1 CDKN1C HCRTR1 CTSD POTEE LDLR PRMT1 OPCML PKN1 ALOX5AP TEX14 CHRNB1 PGD GALK1 RPS6KA3 POF1B NOTCH1 ADORA2B MAP4K4 MMP15 GABRB2 TNNC1 GABRA5 ENPP2 OXTR GCNA F2 CTSC CYP3A5 UBA2 MAPK8 MTNR1B FLT3 SUN5 APC MYLK NTRK2 PARP3 PIK3C3 MSH6 UGT1A7 CSNK1E KIT SPINK2 ESRRG ERCC6L2 RBX1 APOA2 MRPS22 SLC22A1 GRM1 KDM1A PRKCG CCNB2 UGT2B4 MGAT2 LIPA FFAR4 ABCC6 KHDRBS1 CHRNB3 LARS1 EGLN1 CLK4 CCNH MAP3K11 RECQL4 DAZL CCNE2 AIRE PLA2G1B LIMK1 POTEG PDE2A TH PPID AMY2A IL6 RXRB ADCY5 ATP1A1 PRKCA SCN5A PTPN1 ESR1 TTK SLC37A4 FOLR1 TEX15 HFM1 CSNK2A2 CXCR2 CREBBP WRN MAPK9 BMX PDE1B BUB1B ADH1B BDKRB2 F7 CACNA2D1 CTSB HMGCR PRKCB PTP4A3 HTR1D DRD2 HDAC1 CDK16 KLK1 GRIK1 ATIC PSMC3IP CSNK1D CLK3 RIN2 GPR139 AGTR2 EDNRB FGFR4 KCNA3 POU5F1 MLX YES1 AURKC CTNNB1 CHRNA1 LIPE MCM3AP COL4A5 NR1H2 PNMT DSTYK MMP12 CDH23 GBA2 MMP2 GJA1 HSD17B2 BIRC2 ST6GAL1 MAPK10 APEX1 SLC33A1 DPP9 ATAD2 DPP7 BRAF ATP2A1 AMPD2 TTL PTPN6 MAOB HSD17B1 SCN2A TNFSF11 PPARD CSNK2A1 SOAT1 DRD5 GYS1 PRMT3 CYP26B1 KMO PLEC DNAH17 ZPBP CCND2 FLT1 ADCY1 AGPAT2 CYP2C19 FSHR BRCA1 RET SOX9 PTK2 PDE1C CFAP70 MMP13 RPL10L NR1I2 THRB GABRA2 S1PR3 NEK2 RINT1 CDH1 PIK3CA CHRM1 INHA SLC22A3 PLA2G2C CIDEB TWNK GRK5 CASP7 GAK NCSTN POLR3H MC5R CPB1 TEX11 ADAM17 SARS2 SLC18A3 TTN COQ8B AMY1B KCNA5 GSTP1 CASP2 AVPR2 SLC35H1 AR ABAT G6PD FABP5 PON1 TNNT2 FDPS DZIP1 CD81 PYGL IGFBP5 RPA1 MAPKAPK2 KRT7 CYP19A1 SNCA CA12 EIF2AK2 MT-ATP6 GABRA4 PARP4 PEX6 ARG1 BAZ2A BRD9 XDH WDR19 SGO2 TUBB3 GLI1 AKT1 SERPINE1 OTC HSD11B1 CMA1 PDK1 ENOX2 TERT IMPDH1 REN LAP3 ADRA1A P2RY12 HPSE ABCC9 CHRNA4 RXRA SLC6A15 POLR1C P2RX3 EPHB2 NR1I3 NKX2-5 IFT74 ITK AAAS IARS1 CLPP IGFBP2 PRF1 DYRK1B GRIN2B KLHL10 ACAT2 CATSPER1 HSD17B3 ADORA3 HTR1F CHRM5 ESRRA NUP107 LGALS4 ADA UPP1 ALPG GRM2 MKNK1 TBK1 CYP2C9 PEPD TK1 CLK2 AKR1B1 AVPR1B GLI2 CHRNB4 SYCE1 PRL EP300 GATA6 TAS2R31 LTA4H KRAS SLC5A1 ADRB1 SLC22A6 CFAP58 CDC42BPA CACNA2D2 CHRM2 CCNE1 EPHA3 BAD MAP3K10 MET CNR1 CTSA HSD17B4 CCKAR PTGER2 PAK2 ATP4A KITLG LGALS8 NR0B2 MERTK GRM4 GCGR JUN GRM7 RTEL1 CDK1 POLA1 ENG NR1H4 PDE7A DSP SRY AOC3 TGFB1 CTSG GRB2 ACP1 KYNU L3MBTL1 IGFBP4 EPHX1 WNT4 BTK STK17B BIRC3 MMP14 SCN10A FASLG SOHLH1 EPHA1 SCARB2 MCM9 EGFR RARG PTK6 CYP8B1 ESRRB SPARC ADRA2C PTEN GPBAR1 FNTB TBXAS1 PTGER3 TXK NBN CTSK AMH PAK4 SCP2 GRIA1 MLH1 DYRK2 TP63 PMFBP1 MSH5 RARB TYMS CCR1 PPA2 GAA NOD2 DDX39B BRCA2 VAV1 SLC22A12 LDHB AK7 PMS2 RAD50 MEIOB MAOA SLC2A1 CHAT PFKFB3 CCND3 HCAR2 PARP2 PTPRS EPHA4 GABBR1 ALOX12 PIM3 HPGD PDE5A SPAG17 GHSR FANCM BACE1 CYP2D6 CATIP CASP3 F10 DGAT1 NQO1 BNC1 FAM32A FANCA FUCA1 PTGER4 FKBP1A HSPA5 ATP4B CSF3 USP8 GCKR SLC26A8 RASGRP3 CCNC THBD ADH4 AURKA NANOS1 SRD5A2 ALPL ERAL1 SLC28A2 PTGS1 POLG MMP8 SF1 ADORA2A ITGB7 AKR1C4 MCL1 ATP1A2 FCER2 MSH2 SLC28A3 ST3GAL3 AMHR2 PTPRCAP RAD51D FABP2 PTH CAPN1 HSP90AA1 LGALS3 KISS1R GC CAPN2 USP9Y METAP2 FABP3 PTPN2 PSMB9 DPP4 TGM1 RORC EGF SLC27A4 UGT1A4 PTGDR GUSB FOLH1 NPBWR1 PNLDC1 ABCA3 ACE ENPEP HSPA1A DYRK3 GPR35 QRICH2 CDK9 MAG TGFBR2 SLC5A4 CUL4A POTEH ADORA1 CYP3A4 UTS2R PDE4D ABCC11 CEP112 IGFBP3 SMAD4 ADAMTS19 SF3B3 BRD3 SQLE CYP11B2 RAMP1 PDCD4 PGRMC1 ADAMTS5 RAF1 LHB S1PR5 GABRB3 CCL2 SIRT3 DNMT1 MDM2 UGT1A9 RHOXF1 NR3C1 ANG FADS1 HCRTR2 F2RL3 CSK OPRM1 INS EPHX2 TAP1 AFF2 MOV10L1 SLC51A PGA5 DNM1 HRH4 GPR84 ARMC2 DDB1 HTR7 CNR2 SGK1 CA1 NEK1 DAB2 SPP1 PDE6A SLC1A1 FOXO4 SORD BMP1 PTPRC ROS1 GABRA3 CSNK1G1 NOS2 SLC22A8 MGAM ATAD3A IMPDH2 TOP1 ABCC2 HTR2B GLRA1 DHODH PRSS1 FANCC SLC8A1 ADRB3 QPCT IL1B AURKB GBA1 CHIA GALT PGC UGT1A1 PGF AKR1B10 HCN1 CASP9 CHRNA6 MAPK11 COL2A1 BMP4 ROCK1 TYRO3 GRIN1 MUC16 SLC10A2 SLC6A9 DIAPH2 KCNJ1 DNAH10 CEP290 QTRT1 TTC21A OVCA2 SLC6A2 SEPTIN12 MUC1 POTEB CA7 TREH FGFR3 XIAP CDC7 SYCP3 SPHK2 TLR4 ADRB2 PIK3CB AMPD3 GRK6 TRPM8 SKIC3 ATM BMP15 SLC51B PLD1 GLI3 PLAT CFAP91 POTEA FDFT1 GRK3 C14orf39 AKT2 SELP ECE1 MYC STAR CYP1A1 TYR CYP2C8 TTR SOAT2 INSR RAD54L PREP CES2 SULT2A1 NMT1 PLA2G4A SREBF2 PAK3 ZMYND15 NOG MKRN3 PTPRF CYP1A2 PLK1 MT-CO2 PIP4K2C SHBG GDF9 GNRH1 GPR119 RORA NR3C2 VCP BCL2 UGT2B7 TYMP MAPT MELK MTOR QDPR ILK DGAT2 CACNA1B DMD MAP3K1 CXCR1 TOPAZ1 HGF CYP27A1 CFTR NPHP1 CYP11A1 SLCO2B1 DICER1 TNK2 CDK7 SRC ADK AMY1C SLC10A1 UGT1A10 ACHE NPHP4 PALB2 SLC47A1 ABCG2 ABCC10 COL1A1 GHR GGPS1 RIPK3 PIM2 RNPEP CDC25A CRH CDC25B HNF1B F3 PBK IGFBP1 AKR1A1 ME2 PAK1 STAT1 ITGB3 SCN4A METAP1 KCNK2 CFAP69 HTR5A EZR EPHA2 FFAR1 RLN2 TRHR CCR5 TGM2 IL2 GRK1 AMPD1 ACLY AKT3 BRDT TAF4B KCNQ1 GRIK2 DNAH8 PTAFR MPG NR5A1 SDCCAG8 EPHA8 CXCL8 HSP90AB1 RIOK2 FBXO43 SCARB1 FN1 STAG3 PSENEN SLCO4A1 STAT3 SOX8 APH1B HDAC6 ITGA2B EPHB4 RAD51C PIK3CG PCSK7 RB1 VEGFA INVS CDKN1A PRKCI HTR4 FUT4 CCND1 MSH3 SPIDR SLC6A5 MYSM1 SLCO1C1 STK11 DKC1 WEE1 LRRK2 GRIK3 LGALS1 S1PR1 MAPK12 DAGLA EIF2B3 FASN PRDX5 PLCZ1 MMP7 GPR142 PDE6D CASP10 PPARA SLCO3A1 FHL1 CAMK2D INCENP ERG DUT F12 CDK2 L3MBTL3 CA6 PPP2R5A GRK2 PSMB8 SERPINH1 PPIA CRHR1 MSH4 EPHB3 CHRNA5 PNP CCNA2 FCAR ERBB2 PDE3B FABP1 PTGDR2 RNF212 PPARG LDHA WT1 IQCB1 WDR35 PLA2G7 CCNB1 HLA-DQB1 HSP90B1 IFT54 MST1R HDAC3 DCAF17 PORCN SOHLH2 GH1 FMR1 HTR1B PTPN13 GSK3B NCOA2 GHRHR DNAH2 EPAS1 MRGPRX1 IL18 FNTA ABCC3 IKBKE CTSE DNHD1 CAMKK2 MYH6 CYP26A1 CALCRL CTLA4 MANBA CA13 ASF1A PLG SLCO1B1 FABP4 INSL6 PDHA2 PIK3C2G MAP3K8 SERPINA6 PIK3CD TLR9 CSF1R POLK ERCC6 DAPK2 ALB TACR3 PTCH1 DROSHA ERCC1 NLRP3 SLC22A2 CECR2 DRD1 CTSS HRH1 PPP5C PIK3C2A IRAK4 TSGA10 NTRK1 CYP17A1 RIPK1 TGFBR1 RTN4R KLK2 TACR1 CA9 ALDH1A1 HDAC7 TP53 NOS3 BLK ADRA1D DYRK1A GGN IDO1 CHRND APOB PDE4B NR2F2 JAK2 IL10 GABRA6 CCNA1 STS HRH2 MC3R ZSWIM7 EXO1 CYP51A1 CFAP43 FXR1 MAPK7 RYR1 ACACB NR4A2 CSNK1A1 TNF DNPEP HIF1A MAP3K19 SRP72 SPINK1 TWIST1 IGF1 RARA BMPR1B ROCK2 EIF2B1 CFB PPP1CA PTPA SERPINA1 SHOC1 KDM2A DPH1 RXRG DMC1 FANCD2 NEK6 KCNJ11 HK2 SLC5A7 PRKCQ NBAS ICAM2 HTR1A ERCC2 COX4I2 SIGMAR1 TNNI3K ALK PPM1B LMNA PSMB2 IDH1 AARS2 AVPR1A CASP1 NPPB PSEN1 MMP1 FIGLA TBXA2R BMP2 SLC6A3 NFKB1 AFP PLA2G10 ABCC1 NCOR2 CHRNA3 CCR2 MCM8 SLC29A1 WNK2 NAMPT ALOX5 ASAH1 H2AC18 GLUL GPER1 BLM FSIP2 SLC6A4 IGFBP6 POLE GPR55 SLC22A10 TERB2 AMY1A PRMT8 CTRB1 APOA1 MAP3K5 JAK1 GRIA2 IKBKB DPY19L2 CTSH GCK HDAC4 SFTPB SHH HDAC2 HSD17B14 CISD1 CUL4B MTAP PLAA PDGFRA TERB1 PTGS2 FGR ABCB1 RPS6KB1 GABBR2 POR MAP3K20 CLCN6 PTH1R PLK4 EBP CENPE CA2 CDH2 NAAA HDAC8 MAP3K14 TSPO PTGER1 BACE2 FUT7 MAP3K12 UGT1A8 FANCF EIF2B2 NEU2 NLK PLA2G5 CYP1B1 CDK3 MYH7 NPM1 CLK1 YWHAG SLC5A2 SLC22A11 SYCP2 PDE6C BRIP1 BCHE MAPK3 CYP3A7 HTR3A C3AR1 PRKCZ MC1R CHEK2 TIMP2 DRD3 HSD11B2 BCL2A1 PRMT6 APH1A NPY2R NANOS3 GABRA1 FOXO3 XPNPEP1 ERN1 ACTL9 AKR1C3 NR1H3 TRPA1 RAD51 HNF4A RPS6KA1 KDR MUSK UGT1A3 HIPK1 CHRM4 CTSL ADAMTS4 FAAH PARN ATP12A TEK CA5A PGGT1B SIRT1 MCHR1 HTR6 FAP PRKCD SLC47A2 FGF2 FGF1 GLO1 EPHA6 RASGRP1 TRAP1 OPRL1 SLC16A1 CETP DRD4 GATA4 CDK5R1 PTPRA CFAP251 PAX3 CGA SCD EDNRA ORAI1 KLK3 PAOX SMAD3 DES PIK3C2B KDM4A NUAK1 GCG PGR FGFR2 FBN1 CDK8 COL3A1 ACVRL1 CHRNB2 HCK ZMPSTE24 HRH3 PHF13 CASP6 ADRA2B MDM4 NOTCH2 CASP8 AKR1C1 RPS6KA5 CAMK2G GRM8 SCN9A RBP4 DNAJC21 TBX5 ADAM10 UGT2B15 NOX4 PRKDC CHRM3 FAS C11orf65 TRMU ELANE PURA NPHP3 MAP3K9 KCNK3 NR0B1 CDKN2A F2R KDM5C RPS6KA2 HCN4 SMO MAPK14 PTK2B SYK CYP24A1 ITGB2 LGALS9 TGFB3 GFPT1 ABCD1 TIMP1 COMT APOE RELA CHRNA2 TNKS SSTR4 SRD5A1 PMM2 TRPV1 ESR2 OPRD1 F9 PDE10A C5AR1 CCNB3 LCN2 ERCC4 SOX3 CATSPERT MTNR1A CCR4 PDE3A TNNI3 TRPV3 GRM6 PDPK1 BDKRB1 GLRA2 MT-CYB ZAP70 LCK PDGFRB NTRK3 CAMK2B FYN POLR1A IGF2 SLCO1B3 ACACA SLC6A1 PTH2R EIF2B4 TREM1 PLK2 CCNT1 SERPINA7 CES1 ODC1 HSD3B2 NOTUM TK2 KCNB1 PTPN11 SPATA16 COL1A2 HTR2C PLA2G2A BRD4 STK33 SI HTR3B CYP11B1 DDX6 TUBB1 PITRM1 AGTR1 EPHA7 DPP8 POLG2 AXL SMARCA4 ANPEP MAP2K1 BARD1 PGK1 MIF NOBOX TYK2 ADH1A IFNG SMAD6 KLK5 EIF2AK3 GNRHR CDK5 ITGA4 TDRD9 KCNE1 LGALS7 PABPC1 CALM1 ELN PPP2R3C LIMK2 FLT4 GRM3 PTGFR TTC29 AHR PRKCH SPEF2 GABRG2 THBS1 IGF1R CDK18 ADRA1B CAPNS1 RALGAPA1 MAPK15 PIK3R1 BRPF1 MC2R GSK3A KCNH2 PRKN NQO2 MTHFR PRKACA ZCCHC8 BGLAP MKNK2 SLCO1A2 ERCC3 CDC25C CEP164 KCNMA1 CFD DAPK1 GSTA1 HDX LHCGR RRAS2 ADIPOQ EPHA5 TDP1 CAV1 PTGES2 SLC13A5 HSD17B7 MAPK1 PLD2 LYN HDAC10 OXER1 MME UGCG EZH2 ABCB11 PRCP THRA TOP2A CDK17 DAO JAK3 CTSV PREPL MRE11 PDE9A HIPK2 EDN1 MMP9 PPP2CA PSEN2 UGT1A6 PPP1CC SOD1 PLAU CTRC AKR1C2 CA5B TARS1 LRP5 LTB4R OGA PGBD3 HPGDS CXCR3 DCAF1 ICAM1 SIRT2 CA4 PDE4A RPS6KA4 ADH1C STK17A HSD3B1 LNPEP DAPK3 MGARP DHCR7 MMP16 GRIA4 DUSP3 CCR3 MLYCD FGFR1 MMP3 XPNPEP2 LEP SGPL1 CYP21A2 MMP10 APP BCL2L1 SLC5A11 H1-0 TGFB2 ANXA5 LARS2 TG EPO FRMD3 PTGIR WNT3A BAX TACR2 RORB NFE2L2 CCDC62 PDE8B CPB2 MC4R ADRA2A P2RX7 MYOD1 PRDM9 FOXL2 CFAP44 NPPA CHUK M1AP TRPV4 CASR P2RY1 BMPR2 IL1A TARDBP NOS1 CFH AGT HRAS CEP19 HTR2A EEF2K GNAS FPR2 EIF4ENIF1 MB ZEB2 HSF2BP CTNNA1 KDM4C GSR PSMB5 PRLR ITGAL MGLL VDR CRP HK1 DACH2 HIPK3 ICMT CA3 NPY5R RIPK2 HSPA8 ACKR3 CA14 NPC1L1 LSS DAGLB GRIK5 GRM5 PI4KB TSC1 CD38 ALDH3A1 CHRNG EIF4A1 B4GALNT1 CHRNA7 MT-ND4 CHEK1 HMOX1 PDE4C ABCC4 GPR68 JUP BECN1 EIF2B5 TNKS2 OPRK1 BRD2 OGFRL1 IL6ST SLC9A1 PTGES CBR1 HDAC9 PRKCE CFAP47 GAPDH POLB KDM4E NPY1R PYGM HDAC5 CCKBR POMC ALDH2 HDAC11 NF1 BAZ2B EPHB1 GRIN2A

Column: mmc3.xlsx-Sheet1-Unnamed_2
Caption: Multimedia component 3
Genes (1023): GRK1 NMT1 PDPK1 ADH4 HK2 PDE6A ACE TRPV3 POLR1A CETP BAD SCN5A ALOX5AP PTPRS FABP2 PTGER2 CES1 CAPN2 GUSB TREM1 GRIA1 STAT1 QDPR PTK6 ANG ICAM2 CYP2C9 LCN2 PGF DNM1 IRAK4 ADA BAZ2A HSD17B1 TUBB3 HIPK3 CDK3 ABCC9 TREH GCKR ESR2 KDM4E CDK4 BTK NEK2 CTSV TBXA2R TLR9 NR1H4 HDAC7 EBP IKBKE TTK LGALS7 PSEN1 PCSK7 HSD11B2 DNPEP RORB HRH1 MAPKAPK2 MAG MAPT PON1 THRB COMT ALPG CASP8 KLK5 RXRA CACNA2D1 POLK CHRNA3 CHRM3 SLC6A5 SLC16A1 MKNK1 NR1I3 SRD5A1 CTSG MAOA FLT4 S1PR3 CYP51A1 DYRK2 HTR2B FABP1 FAP CDC7 CHRM5 MMP10 TSPO CDK5 GSTA1 CCKAR GPR35 AR MMP3 PDCD4 LGALS9 MME NR3C2 COQ8B KYNU BMP1 CA1 LDHB PTPA MPG FPR2 CCR3 CNR1 DAPK3 SPHK2 MAPK10 PRKCQ IKBKB RET KLK2 MKNK2 ILK DPP9 BCL2L1 TRPM8 HDAC3 SMO DRD4 CA12 TOP1 KISS1R ADAM17 NAMPT SLC28A3 PDE9A PPP2R5A MANBA PPARD PPARA TH CLK1 PYGM C5AR1 PRMT8 PRF1 ACHE ADH1A ALDH3A1 AOC3 CHRM4 ACP1 L3MBTL3 MAP3K19 PAK2 ALDH1A1 PTGER3 LGALS8 PTGS2 LIPE GRM3 AGTR2 FADS1 FGFR3 CD38 CPB1 PTK2B TYMS MST1R HRH2 KCNA3 ENPEP NR3C1 FOLH1 HCN4 MDM2 CSNK1A1 XPNPEP1 MAPK12 MAP3K8 AKR1C4 ADH1C SIRT2 FGF1 ACLY HIPK2 WNK2 GLUL ADORA2B NFKB1 NOX4 PPIA ASF1A OTC MLYCD ADK CHUK PLG PDE8B CLK4 ESRRA NLK ADCY5 SLC6A1 CXCR2 SGK1 RTN4R PRKCE PSMB9 AKT2 GAPDH CMA1 MET DDX6 PDE2A SLC8A1 AGTR1 MMP14 SCN10A RARA SIRT3 RASGRP3 ADRB2 GSTP1 RBP4 NEK1 STK16 HRAS CREBBP PSMB5 PLK4 TYRO3 RIPK2 CYP1B1 F7 TRPV1 PPP2CA ALDH2 TNF PI4KB CYP26B1 MTNR1A MMP15 RARG GRIA4 HTR5A CASP2 PRCP BIRC3 TBXAS1 PFKFB3 CFTR CYP1A1 HDAC10 EPHA6 FABP4 TLR4 THRA PTGFR TEK ADRA2B F12 PNP HTR6 NTRK1 BRD4 EDNRB ADRB3 ABAT POLA1 HCRTR2 EPHA3 SORD FABP3 EPHX2 RAF1 SLC47A1 GC MB MPO AMY1B GBA1 QTRT1 GPR119 VEGFA GABRA3 SLC1A1 HSP90AA1 PSMB8 RPS6KB1 PIK3CD CHRNA7 GRM1 GPR55 MC3R MAP3K5 HDAC11 IGFBP2 KCNK2 L3MBTL1 RIOK2 OPRK1 BACE2 OPRL1 ROCK1 UTS2R PLAA ELANE PTGIR QPCT SCN9A HCRTR1 PLA2G2A LDHA PLA2G1B MAPK15 SERPINE1 TACR1 CHRM2 GHRHR TRPV4 CSNK2A2 KDM4A PAK4 PLA2G10 HTR2C BRPF1 PTGES IMPDH2 LRRK2 IL6 PRKCB MAOB GPR84 FTO SELP MMP16 KMO LTA4H OXTR BRD9 BIRC2 ORAI1 SLC5A7 PGGT1B FGFR1 PLA2G4A FDPS GRIK1 EPHA5 CISD1 GRIK3 PTPN11 GSR IGFBP3 MAPK9 NPM1 MAP3K12 TRHR VAV1 PLA2G5 HDAC2 ADAM10 IL2 G6PD F2R AURKC CALM1 OXER1 BDKRB1 KDM1A GRB2 VCP TUBB1 F3 SLC28A2 ALPL PTAFR PDE5A GCG EDNRA PTPN2 PLK2 PITRM1 HGF PTGER1 MRGPRX1 OGFRL1 PTGES2 MTAP FGF2 FCAR SOAT2 DGAT1 GRM4 PIK3C2G STK17A CA5B GYS1 EPHA8 HDAC5 HSP90AB1 TERT PTGDR HIF1A RORA CFD ATP2A1 ARG1 ALOX15 EGLN1 MC4R SULT2A1 IL6ST PNMT HTR1B LIMK2 PRMT3 PRKCD ABCB1 EPHA2 KDM5C CAMK2G PRMT6 PBK GCK PAK3 GRIK5 MGLL MMP26 PTPN6 RXRG PIK3C2B SPARC EPHB1 CTRC ADRA1B SRD5A2 FKBP1A PTP4A3 TRPA1 BDKRB2 BRD2 EP300 PRSS1 MCL1 SCD EGFR TNNC1 BAZ2B DAPK2 MERTK DRD2 YES1 PARP3 CXCR3 ADRA1D FUT4 ALOX5 GABRA5 NUAK1 DPP4 ADCY1 S1PR5 NR1H3 F2RL3 ITK TACR3 MMP13 NQO2 HSD17B7 TNNI3K TRAP1 DNMT1 CDK17 SLC13A5 PDE4A NPC1L1 MAPK14 PPID GFPT1 GPBAR1 SHH NAAA EIF2AK2 HSPA1A APOA2 PPP5C VDR NTRK3 SERPINA6 ECE1 EPHB2 ATP12A GAK CENPE P2RY12 CCR2 LYN CDK16 PGA5 IGFBP4 UPP1 CYP1A2 CA2 MELK ADORA1 ERN1 CD81 SRC HDAC4 ADRA1A MAP3K11 SLC22A12 CAPN1 HSD17B14 PRDX5 PIM1 CASR PRKCZ ADH1B ROS1 CA7 KCNK3 AKR1C1 CDK18 PPP1CA EIF4A1 TYR P2RX7 STS TNKS2 BLK PSMB2 SLC6A3 TACR2 MLX XPNPEP2 PLD2 KLK3 GSK3A PDK1 PDE4B FFAR1 CSF1R PAOX HMOX1 ACACA HTR1D MAPK7 MTOR AKR1A1 FABP5 EEF2K LNPEP IDH1 AVPR1B MMP8 SNCA UGCG LGALS1 ALK GLI2 DPP7 DRD3 GRM6 SCN4A H1-0 TNK2 PEPD APEX1 PORCN NPBWR1 MAP3K1 SLC9A1 MAPK8 GRK6 ADRA2C INSR GRIN2B ST3GAL3 KDM2A KCNMA1 ABCC1 FFAR4 PGC MT-ND4 FYN NOTUM FGFR4 ME2 CACNA1B FLT1 HTR1F ATP1A1 MMP9 MGAM CCKBR GRIA2 BMX EPAS1 KDM4C CYP3A4 PRKCH GNRHR MUSK CASP7 NR1H2 SLC10A2 PTGER4 PDE11A DYRK1B NPY2R GSK3B TGM1 CSNK2A1 PDGFRA RPS6KA3 BCL2A1 LDLR TGFBR1 GPR139 YWHAG KIF11 HTR1A F9 CNR2 CTSB RNPEP CCR4 CASP1 SYK AMY2A HSPA8 LAP3 PIM2 ICMT CPB2 S1PR1 P2RX3 GHSR RORC TYMP DHCR7 RPS6KA1 EPHA4 CCNT1 PTPN1 NR0B2 HCK RIPK3 CA5A MMP1 AURKB S1PR4 LIMK1 AVPR2 PTPRF DRD1 SOAT1 GCGR SLC2A1 HTR3A WEE1 KIT PLAU CTSK MAPK3 FDFT1 ERBB2 CXCR1 MT-CO2 PIM3 OPRM1 NOS3 DAPK1 PDE6C REN HSD11B1 ZAP70 EPHA1 FGR CES2 CA13 HTR2A CECR2 AGPAT2 RELA DAO KCNJ1 HK1 CSNK1D JAK2 PDE1C SLC6A2 DRD5 SF3B3 LTB4R MAPK11 AMPD3 PLK1 ALOX12 SIGMAR1 AHR C3AR1 NPY1R SLC22A2 HDAC8 HSD17B3 METAP1 PYGL ADORA2A HIPK1 CYP24A1 IGFBP6 GRIK2 TDP1 FGFR2 CCR1 HRH3 MIF CASP3 SLC22A6 ESRRG CTSE SCN2A CSNK1E TOP2A TXK P2RY1 CTSD EPHB3 TK1 NEK6 HPGD TTR SLC6A15 HNF4A HSP90B1 POLB NEU2 IGFBP1 SLC37A4 IARS1 TAS2R31 KDR CA9 PDE10A EPHA7 HTR7 GRK2 CASP9 MYLK MMP2 PARP2 HCN1 EPHB4 PRKCA FAAH LIPA ANXA5 STAT3 ROCK2 CHIA UGT2B7 CDK1 GABRA2 SLC5A2 FLT3 AKT3 BCHE ABCB11 MMP7 CDK5R1 NPY5R CSNK1G1 NR1I2 BRD3 ESR1 PRKACA PIK3CG APP ADRA2A CA6 F10 CYP26A1 HDAC1 CDK6 XIAP KCNA5 CDC25A CSK RPS6KA4 CTSC NOS1 HDAC6 GRM5 MMP12 CYP11B2 PTPN13 GRK5 GLRA2 SIRT1 GLI1 GABRA1 HPGDS SLC33A1 SQLE GLO1 AMPD1 DYRK1A GBA2 SREBF2 CA4 GPR142 SLC18A3 SSTR4 ADAMTS5 JAK1 KLK1 CLK2 IMPDH1 HCAR2 PTK2 HSD17B2 MAP2K1 ANPEP TAP1 STK17B PIK3C3 ESRRB TARS1 ADRB1 XDH PARP4 CDK7 FUT7 BCL2 CDC42BPA AMPD2 HSD3B1 ODC1 PLAT NQO1 PRKDC MAP3K14 CALCRL CYP27A1 AKR1C3 TK2 AURKA PLA2G7 HRH4 OGA TP53 ABCG2 IDO1 HDAC9 DHODH LGALS4 JUN PDGFRB KCNB1 AMY1A RARB TAAR1 EPHX1 CBR1 RXRB CAMK2D SCARB1 GLRA1 MAP3K10 SLC5A4 PARP1 CYP17A1 DYRK3 SLC5A11 PLD1 ACACB CHRNA4 SGPL1 CTSL ERG NLRP3 ABL1 PTGS1 TTL METAP2 PRMT1 HPSE OPRD1 PIK3CB PLA2G2C PRKCI CCR5 NR4A2 HTR4 DAGLA CAMKK2 RPS6KA2 GAA ALB ACKR3 PGD CA14 PTPRC FASN CDC25B PDE3A PPARG MAPK1 PTPRA NOS2 FUCA1 CFB MAP3K9 SLC6A9 ATIC SLC6A4 MC1R LCK PDE4D CHEK1 CDK2 CDK9 AKR1B10 ASAH1 CASP6 SHBG CYP2C19 AKT1 EZR DPP8 GABBR1 PDE6D CA3 CRHR1 CLK3 BMP2 CAMK2B PDE3B F2 TGM2 IGFBP5 TGFBR2 PIK3C2A MGAT2 PDE4C CDK8 AKR1B1 ADAMTS4 TNKS IGF1R PIP4K2C HMGCR GRM7 GRK3 PTPRCAP HSPA5 PTGDR2 ADORA3 LGALS3 DAGLB ATAD2 CTSH PABPC1 ACVRL1 AXL PKN1 AVPR1A EZH2 PPP1CC NTRK2 CYP2D6 MAP4K4 CACNA2D2 MC5R PGK1 TYK2 RPS6KA5 MCHR1 CYP11B1 JAK3 PREP DDX39B CCNA2 BACE1 PAK1 KCNH2 MTNR1B TBK1 ST6GAL1 CHRM1 MDM4 CHEK2 CTSA GRM2 PDE7A STK33 BRAF CTRB1 ENPP2 PLEC PIK3CA PDE1B CTSS CYP19A1 EIF2AK3 FCER2 LSS CDC25C PPM1B PIK3R1 GRM8 AMY1C AKR1C2 SLC29A1 SLC5A1 PGR DUSP3 MAP3K20 WNT3A PRKCG SI
